Source: Rummagene, which extracts columns of genes from supplementary tables. Genes are given as human symbols even where the study used another organism, and not in the table's order.

Genes (419): ACACB ACE ACKR2 ACP2 ACP6 ACTG2 ADAM21 ADAMTS3 ADCY1 ADGRE1 AFG1L AHI1 AHRR ALKBH3 AMER1 ANKLE1 ANKRD16 ANKRD40CL ANXA6 ARHGAP28 ARL6 ARRB1 ARSI ATP2B2 AVPI1 AXDND1 B4GALNT1 B4GAT1 BARHL2 BARX1 BBC3 BCL6 BCO1 BICRAL BIN2 BLVRA BRINP1 BSPRY C10orf90 C1orf198 C2 C3orf80 C6orf141 CA10 CACNA1E CACNG5 CAMLG CAPN12 CAPN5 CAVIN2 CBLC CCDC106 CCDC107 CCSER1 CD24 CD72 CD79A CDC14A CDC20B CDCA7 CDH18 CEBPB CEP126 CEP68 CFAP99 CGREF1 CHRM3 CILP CISD3 CLDN7 CLEC17A CLGN CMIP CNNM3 COL11A1 COL12A1 COL26A1 COL4A3 COLEC11 COLEC12 COX20 CPEB1 CPTP CREB3L3 CRTAP CTH CXXC5 CYB5R4 CYP4V2 DCAF8L2 DENND1B DES DGAT1 DHTKD1 DHX32 DPY19L4 DSC2 DSE DSEL DSP DVL2 DYNAP DYRK3 EFCAB6 EHHADH EIF4E3 ELAC1 ELL3 EML2 ENPP2 ENPP4 EPHB3 EPOP ERCC3 ESRRG EVPL EVX2 F12 FAABTP FAM135B FAM217B FAM53A FAM9B FANCD2OS FAXDC2 FBXL22 FBXL7 FBXO2 FEZF2 FHAD1 FIRRM FLT3 FMO5 FOXR2 FRG2 FSD1L FSIP2 GATA2 GATA3 GATA4 GATM GDF6 GFRA1 GGT7 GHRL GIPC3 GLMP GMPPA GPAA1 GPD2 GPER1 GPHRB GPR179 GRAP2 GTF2H5 GTSE1 H1-7 H4C1 HCFC1R1 HDGFL3 HEATR5A HECW1 HEG1 HEPHL1 HGSNAT HOXB9 HOXC9 HOXD4 IDS IL16 IL34 IL6R INA INPP4A INSYN2A IRF4 ISL1 ITGAL KCNA1 KCNK18 KCNN1 KCNN3 KCNQ1 KCNQ3 KCNS3 KCNT1 KIF19 KLHL27 KRT7 LAMA2 LAMC3 LARP6 LIMS2 LINGO1 LOC128125816 LOXL1 LRRC40 LRRIQ4 LYPD1 LZTR1 MAFA MAGEH1 MAML2 MANBA MAPKAPK3 MARCHF3 MATCAP2 MB21D2 MECOM MED18 MGAM MICAL1 MIF4GD MISO1 MMP2 MNMIP1 MORN4 MPPE1 MPZL3 MRPL17 MTARC2 MTX2 MX1 MXI1 MYLK3 NALF2 NAT1 NDUFB5 NDUFS3 NECAB1 NEIL2 NEIL3 NEURL1B NEXN NIBAN1 NID2 NKAPL NMBR NME5 NNT NOL4L NPIPB15 NPR2 NR1D2 NRCAM NREP NSD3 NTRK2 NUDT11 NUDT14 NXPE3 OLFM4 OLIG1 OTOGL OTX1 PACC1 PACSIN3 PAN2 PARVB PBK PBX2 PCDH1 PCDHGA3 PCSK9 PEG10 PEX26 PFKFB4 PGCKA1 PGF PHLDB3 PI16 PIGN PLCH2 PLOD2 PLXDC2 POC1B POGK POTEJ POU5F1B PPFIA4 PPP1R14C PRAMEF14 PRAMEF7 PRKAA2 PRMT6 PRRG4 PSMA1 PSTPIP2 PTDSS1 PTDSS2 PURG PUS10 PXDN RAB24 RAB27A RAD21L1 RAD50 RAP2C RASD1 RASGRF1 RBAK RCHY1 RELN RHOD RHOU RIBC1 RILP RIMS2 RIPOR1 RMDN1 RNF182 RPS6KA2 RPS6KA6 RTL6 RUSF1 RXRA SAMD15 SCART1 SCG2 SCMH1 SCUBE3 SEC11C SELENOP SENP8 SETDB2 SFR1 SGCE SGF29 SH2D2A SIRT5 SLC17A8 SLC22A11 SLC22A5 SLC25A20 SLC25A45 SLC27A1 SLC37A4 SLC38A9 SLC5A11 SLC8B1 SLC9A7 SMPD1 SNCB SPOPL SQOR SSU72L4 STAT5A STAT5B SYNE3 TAC1 TBC1D32 TBXAS1 TCAIM TCF7L1 TDO2 TEC TECTA TEX29 TGM4 THBS2 THOC6 THUMPD2 TINCR TLE3 TLE7 TMEM140 TMEM150B TMEM231 TMEM266 TMEM59 TMEM63A TMEM80 TMOD4 TMPRSS15 TNFAIP8 TOX TPRG1L TPTE TRIM49D2 TRIM56 TRIM72 TRIP6 TRMT9B TRPC7 TRPM2 TRPV6 TSPEAR TTC9 TTLL3 TUBG1 UBTFL1 UPK2 USP6 VAV2 VAX1 VCAN VWC2 WDR38 XPA ZBTB8A ZC3H11A ZDHHC14 ZFPL1 ZIC1 ZNF112 ZNF117 ZNF181 ZNF189 ZNF234 ZNF316 ZNF331 ZNF391 ZNF500 ZNF610 ZNF618 ZNF8 ZNF83 ZSWIM5 ZYX
Column: deag105_supplementary_table_s6.xlsx-DEGs-Supplementary_Table_S6_Differentially_Expressed_Genes_DEGs_C1_vs_C2_in_mice

Paper: PMC13550675
